Gene lists read by software from the paper's tables and supplementary files (Rummagene). Names were converted to human gene symbols, whatever the organism studied; row order is not kept.

Genes (2497): NEK7, SLC35B2, RAD18, CYLD, TRAFD1, GATAD2B, MTMR9, ANAPC7, HMBS, RMDN2, CLIP3, ZPR1, PBK, SYN1, USP34, GNG2, SRP54, RUNDC3A, NPC1, ARAF, ZC3HAV1L, STAT2, INTS11, ODF2, EXOC7, NFX1, CHD5, LYPLA1, METTL13, SIN3A, IPO9, SGPL1, SLC8A3, PARP14, SCAP, ANTXR2, RPS26, SALL2, CUL9, CHGB, PSMG3, LRRC40, MYO1B, DCPS, RTCB, RPL15, ANKLE2, LMNB1, NTAQ1, ATP6V1H, RPS9, GABPB1, SYNPO2, CCT3, MED23, XIAP, CMIP, DIRAS1, UCHL5, CHLSN, TLN1, MAPK7, PNMA2, LTN1, NAB2, CORO1B, PRMT9, MACO1, TLK2, USP9X, TTC9C, TLE5, SLC7A1, LRIF1, CCDC50, CASP3, ZNHIT2, XRN2, LAPTM4A, TLE3, GGA1, TONSL, CACYBP, SMYD3, MSH6, AKR1A1, PSMB7, HDAC4, SCAMP4, GPRASP3, PDLIM4, TCEA1, EIF3I, CDK2, RPS18, DDX59, GLRB, TOR1AIP1, WARS1, RHBDD2, EIF2AK2, RBP1, CFL1, HNRNPK, DPP8, CCDC47, PAN3, UBE2Q1, TEX264, ROR2, TRMT112, DLG1, MIOS, ELP3, RPS3, UBA6, TTLL12, NCAPH2, TAGLN2, RUVBL1, AP4E1, H2BC14, TBC1D15, ERH, PEX5, C5orf15, RAG1, TMEM248, PCBP2, ENOPH1, PCDHB6, UBE4A, VPS4B, AKT3, SSRP1, PSMA2, CHIC2, ARL2BP, OPTN, PSMC3, SQSTM1, SH3BP4, GGA3, PEG10, NEK1, PDXDC1, AAAS, STT3B, STAMBP, BAZ2A, DCAF16, HTATSF1, ARHGAP36, PRKAA2, AUP1, WDHD1, VIM, RPRD1A, SGTA, GSPT2, TOPBP1, SLC35G2, RPS11, SAR1A, FBXL15, MACROH2A2, STAM, GABPA, CWC27, TRA2B, PCID2, EIF3B, PCGF1, EIF2D, NUMA1, METAP1, DHX30, MVD, NACC1, GOLGB1, UBL5, PRKACA, MYO18A, USP7, STK39, PRDX5, UTP18, SHARPIN, ANKZF1, PSMB5, SRSF7, RPS6KB2, CCT7, PAK2, GNE, SMC4, ATP5F1B, EIF1AX, PKMYT1, AGPAT1, PRPF19, HMGN2, RPSA, USP14, HLA-A, HSP90AB1, N4BP2, RPL7, STX10, GPR155, MAPRE2, IGF2BP3, ZFYVE28, SNRPD2, CDC42, FBXO7, TANGO6, KCNT2, STMN2, DHX15, STT3A, YRDC, VAPA, EIPR1, CSDE1, LCMT2, TSC2, RHOT2, ATP6V0A1, CPNE1, PNMA8A, CDC42BPB, GIPC1, POLR1C, SMARCAL1, POLA2, RLF, NUB1, CENPV, GABARAP, VDAC2, SLC10A4, CLIC4, ACSL3, TSNAX, HAND2, SMAP1, CLCC1, PTEN, NUBP2, ADRM1, NOP58, TRIM13, SEC61G, THOC6, SUMO3, MCM6, GNG4, AAGAB, CDC16, HDAC2, RAD1, GLO1, CENPB, ZKSCAN1, VPS18, GCN1, PHOX2B, UBTF, CAMK4, STAT5B, LSM14A, SEC24B, SLC44A1, FXYD6, CD47, CIP2A, XPR1, PFKM, TAX1BP1, HSD17B7, COPS2, EIF2B3, DESI1, ABHD6, PPP3CA, RPS25, TRIP12, MAPKAP1, RTRAF, MICAL1, CHUK, DNAJC13, SYMPK, ACBD6, DDX17, XRN1, DHX36, ARMCX1, FKBP4, TAF6, REC8, MAP4K5, NEMF, DDR2, CLTA, TRIM25, RGS5, YWHAQ, POMK, DCAKD, CFAP36, DNMT1, CAD, MATR3, MDN1, STEAP3, UCK2, EEFSEC, HACD2, TERF2IP, KHNYN, DPH6, HSPB1, APOL2, EPM2AIP1, DNAAF10, RIN1, CRNKL1, UBR2, PLPP3, TRAPPC13, PALS1, UBXN6, ARL8A, ZWILCH, BTAF1, ILK, ACTN1, STAM2, PRMT5, HNRNPA2B1, MTCL3, FASTKD3, ZGPAT, CNNM3, PDCD6, IFT122, MKI67, RTN4, PPIL2, TPD52, SETDB1, GRIPAP1, COL21A1, HEATR6, TMUB1, CIAPIN1, IFIT5, MSH2, ARAP3, SCAMP1, MED25, LARP1B, ICE1, KEAP1, VDAC3, PIAS1, NOSIP, CAPZB, PSMF1, CAPN15, BCL2L1, CMTR1, XPO1, GEN1, BYSL, CD151, RAN, SPCS2, FLAD1, TOP2A, CTNNB1, IPO8, BPNT1, H1-0, TARS1, PHKA1, RPS6KA6, UBQLN4, SYNE2, GNG5, APBA2, BCCIP, PROX1, ANKHD1, SPATA17, KPNA2, NRAS, DCUN1D5, PNKP, CETN2, ATP13A1, SELENOO, UPF1, RGS12, ASXL3, VPS37A, EXOC5, TIMELESS, PIGV, IK, HEATR5B, GORASP1, ARHGEF11, DCP2, CDK17, ALCAM, H2AC21, MLH1, CNOT12, CFAP418, ALDH9A1, GPRASP2, DSTN, BAZ1B, GFPT1, MCM3, GCA, SIRT5, TELO2, RELA, BTBD1, NUDT22, ALDOA, TBCD, SCYL3, PDCD2, ZNF687, SKIC8, PLXNB2, DST, H1-3, VGF, CDK9, RCOR2, MVK, POLR2E, PYGB, PRUNE1, TMEM192, HAX1, PGRMC1, FN3KRP, CPNE3, COX6B1, LARP1, GALE, DCAF5, ACOT7, ANO6, MMGT1, EXOC8, SMARCE1, GSK3B, VPS25, MTHFS, TCP11L1, UBAC2, USP10, ARL8B, EEF1G, CNOT1, EEF1D, KIAA1958, DDX41, PAQR7, CDKAL1, UBE3C, ECD, PPIL4, PPM1G, EPHA2, RAB1A, KSR2, KLHDC8B, HLTF, HNRNPU, PMS1, PSME2, GK, INTS8, MYH10, CHMP1B, RRP9, AP2S1, RNF213, EIF4H, ARMC10, UBE2G2, STIP1, PPP2CA, DCTN5, STAT3, IRAK1, MPRIP, VPS33A, PPP1CB, OTULINL, SEC23B, PSMD14, NUP85, HOOK2, DEGS1, ATXN3, PTRH2, DCP1A, RPS21, CFAP298, NUDCD2, TTI1, FANCD2, WDR36, UNC119, PFKP, NUDT4, DCAF7, RAB11FIP5, SMAP2, MON2, COPB2, TTF2, AMIGO1, KCNJ3, TGOLN2, OPA1, GET4, SNRPF, TTC21B, CHD2, STK11IP, ZW10, LARP4B, CPSF6, PDE12, CEP131, PPM1E, C3orf38, TANK, FAM50A, USP22, EIF3H, RPL18, PSMD3, SMAD9, RAD54L2, HNRNPD, PPP1R8, CHERP, KLHL26, EXOC4, REL, THUMPD3, EDC3, RIC8A, DPYSL3, CIAO1, KGD4, SSH3, INSR, CHD4, UBLCP1, DDIT4, KHSRP, ATM, TPI1, TFCP2, CDC50A, ABCD3, ERCC2, ZMIZ1, UNC45A, EARS2, LIMK2, HAUS5, TKT, RPL35, EIF3F, COPE, NUP98, TMSB10, SFPQ, HAUS6, AP2M1, RNF167, TM7SF3, PSTPIP1, RHOBTB3, UBE2I, IPO4, NOC2L, GRK4, IMMT, SLC38A2, HDAC1, SNX11, BCR, PAXIP1, GNAO1, BKGD, PGAM1, CTSH, NELFA, TBL1XR1, USP54, NAE1, IFNGR1, BBS10, ANAPC2, GAP43, SNRNP70, NELFB, PTPN12, CWF19L2, NISCH, COL6A5, UHRF1, RAB34, COLGALT1, OGFR, ATP1A3, PRDX2, CUEDC1, RXRB, TNKS, UBE2N, SMAD2, ZNF536, RPL11, RUVBL2, DNAJC27, XRCC5, DVL2, APTX, ACACA, LDHA, LSM7, ORC3, PEF1, HNRNPM, SUGP2, HDAC8, DNAJA1, PSMD12, AKT2, PHF21A, PPP2R1B, ASCC2, LAPTM4B, SNRPE, TBC1D10B, STAT1, CS, POR, LRWD1, WRNIP1, UBE2S, STBD1, ISLR2, OTUB1, KCTD10, ZC3H7A, NUP160, RTF2, KRAS, SH2D3C, SMARCAD1, NFYC, FHIP1B, PTTG1IP, UNC5C, AP1G2, PPP2R5B, RSF1, BRSK1, MSTO1, XKR7, CSK, SLC6A2, CSE1L, SLC5A6, AP5Z1, PUM1, UHRF2, RPLP0, CUL5, NPM3, SIRT1, PCLAF, FGD1, DUS2, PPP2R1A, VPS35, GNA13, PUM3, TNPO1, CFL2, IFIT1B, AHCY, LIMD2, GNAQ, PTMA, RPA1, NOP56, BUD23, RINT1, TMEM263, AS3MT, TRAPPC8, RPLP2, SMAD4, ADNP, BTN2A1, FSCN1, ANKMY2, PTK7, ASIC1, DHRS1, WDR6, CTNNBL1, DDX49, FGFR4, TRAPPC12, ZDHHC17, TRIM28, STK10, DUSP4, FXR1, OGT, PABPC1, PIP4K2C, MCM5, CAMK1D, FLOT2, GNB4, NAP1L5, MYL6, FARP2, RAB2A, CFDP1, BZW2, ANKRD13D, MACROH2A1, TSG101, SCAMP3, REEP4, MAPK14, TFIP11, SCG2, KIFBP, CHP1, KLHL13, PI4K2A, GRK2, ANXA6, NEK9, ABR, SLC29A1, KIFC1, ERCC6L, TNPO3, FBL, ULBP2, ABCC10, MORC3, DYNLT1, PSMA3, HAT1, USP19, TBK1, CDK5RAP3, APBB1, RPS17, H2BC13, PTBP3, DHFR, FOXJ1, SLC16A1, UBE2M, FAR1, NIBAN1, RAD23B, VPS16, GNB1, ZYG11B, UNC5B, PDLIM5, GSDME, TAF7, EIF3K, ZNG1A, PCM1, PSMD13, SPAST, WBP2, HSPA4L, FXR2, PMS2, NOVA2, SYNGR2, OTULIN, CRADD, GNG8, HSPH1, PARP1, SEPTIN9, RPS5, BLVRA, NF2, CXXC4, ARL15, JMJD6, GEMIN4, TSR1, SYNE1, ADAR, TBL2, ABCA3, POLI, PIN1, PELO, PWP2, RTL1, LSM12, ANKRD44, UBA2, ZC3H7B, MTOR, RO60, JUP, PDHB, CORO1A, SLCO4A1, COPS3, MAPK11, CHN1, TIMM50, TMEM119, RBFOX2, KIF1A, PTPDC1, DAXX, BUB1B, PRKAR1A, RPS20, RNF141, USP48, C1orf52, SUGT1, LMNB2, ELP1, SNX7, HECW2, PRKD2, CNKSR3, FEN1, PEX19, RPRD1B, VWA8, CSNK1A1, TMEM179, TFDP2, RPL31, UBE2L3, COIL, DDX39A, ELMOD2, PHF6, HSD17B12, NUDCD1, GNG12, BAHCC1, YWHAB, MALT1, TYW1, PPP4R2, RAB35, SPRTN, FABP5, PLEKHM3, GUK1, EML4, HNRNPH2, CD2BP2, DYNC2I2, IPO5, MORF4L1, GOLGA1, PSMD10, POLR2H, UBR4, UBR1, TNRC6A, ATP13A4, ZNF704, WDR35, STAU2, GOLGA2, NXN, POGK, RAD23A, NSFL1C, BEND3, DARS1, LAP3, APP, SCRIB, TIMM9, MAB21L1, POLD1, DHX9, YWHAE, YTHDC2, EYA3, RAB22A, HERC4, GSK3A, HIRA, ASMTL, TMOD1, CRIP2, ACTR2, RNF214, NEDD4, CAMK2D, PLAA, GDAP1L1, NCKIPSD, STX4, FASN, UFC1, DPH1, RNF14, PLEC, PNRC2, EML3, IFT27, RALY, BPTF, HNRNPC, GRK6, RASA4, STRAP, MAP1S, URGCP, TTC5, LEO1, MVB12A, SKIC2, MYBBP1A, RPL5, KNTC1, EPN1, PSMA6, ANKRD30BL, GLI4, EVI5, LIG3, RLIG1, RIPOR1, EXD2, RABEP2, SMU1, MAP2K6, CELF1, VDAC1, LIX1L, SYNPO, RAVER1, MAGED2, SYT11, TPD52L2, USP30, IGSF3, PEA15, TMEM230, KPNA6, PI4KA, NCAPD3, POLD3, MAP3K6, PSMA4, FIS1, TBC1D23, OLA1, NUP37, APAF1, MAT2B, GRSF1, SMARCC2, EXOC3, PTMS, CCT2, ABCA12, CASP6, TWIST1, NMD3, SLC6A6, SSB, CFAP20, CTPS1, RRP1, ATXN7L3B, PPP1CA, DUS3L, ADCY6, MAD2L1, ITPRID2, HTRA2, TTC4, GAREM1, DDX47, SH3KBP1, FH, H1-5, LRSAM1, LARS1, THEM6, SKA2, EDC4, TOM1L1, CCDC141, DNAJA2, RPAP1, SUPT5H, CLASP1, MMS19, PPP2R2A, GNL3, PTRHD1, ARL2, TGFBR1, ADH5, SPATA20, SLC3A2, ASXL2, ASF1B, ADCY7, RNF31, RNF166, OSTM1, PSME3, ALDH3A2, SIRAL1, CNGA3, NUP214, TBCB, LTV1, NONO, MAP2K3, ELOB, PSIP1, SHD, FAF2, ATP6V1C1, HUWE1, ZBTB33, DOCK6, ARHGEF2, RAVER2, GORASP2, NCAPH, RFC5, DPYSL5, LZTR1, NCK1, HSDL1, SMIM14, GIT2, PHPT1, ACLY, C12orf57, OTUD4, TRIM36, ACAT2, DNAJB1, RNPEP, LSS, KIF5B, QDPR, MYO1D, GDPD1, MIB1, PODXL2, PPFIA3, MTPN, GSTP1, SV2A, ADNP2, WDTC1, MTMR6, NMNAT2, RBBP4, TCEANC2, UBE2E1, USP4, TXNIP, JPT1, GPAA1, ATAD2, TIMM13, LASP1, TIMM8B, STK38, GART, PSMD1, PCGF6, CALR, PTGES3, PPM1A, CYGB, DNAAF5, PPP2R5D, HDLBP, DDX20, KCNH2, TAPBP, MSI1, PLEKHB2, ABCD2, NIPBL, CUL3, NCOA2, TUBB2B, NUDT16L1, PDS5B, LRCH1, RPS8, C11orf96, UCHL1, NSF, MAP1A, RPL38, ARHGEF10, PRKACB, FAIM2, PRKD1, SYK, SFT2D2, EHMT2, TGS1, DHX38, VANGL2, CD46, MBD1, PIK3C3, PPP2CB, SEC63, BOLA2, ITGAM, RPH3A, TRIP4, TAF5L, SAE1, PRKDC, NKIRAS2, UTP20, MYSM1, TUBB4B, FUBP3, XRCC6, EIF3A, CAMK2G, ARL14EP, LMF2, TASOR2, TSN, NT5C1A, RARS1, DCUN1D1, UBE2T, CADM1, SLC26A11, RPP25, CRABP1, SRP72, PHOX2A, STK32C, RFC1, ILF3, PRPF6, HPF1, MAPK8, MRI1, SLC1A5, RPS6KA1, ABCB6, SDCBP, HSPA12A, ANKFY1, NAP1L4, AKR1B1, SLK, ULK1, RTL8A, TAX1BP3, SLC2A1, RBM22, TCEAL4, TRAF2, SNX33, BPGM, MFN2, SYNGR1, DNAJB6, RUSF1, ZNF574, CD320, TMEM100, CHTF18, MCM9, ATG4B, COXFA4, PHIP, SUMO2, ELMO2, HSPD1, ORMDL2, TSHZ3, GTF3C2, PLCXD1, ANP32A, SESTD1, ACBD3, RCC2, COPS7B, SF3B6, PSMC2, SEC22C, PPP1CC, LRRC41, NUP43, CBX5, EFCAB14, SPC24, EIF4G2, MKRN2, STX1B, PICALM, RPS16, DLK1, CNTROB, YTHDF1, POLR2J, HECTD3, SMURF2, GRN, SMCHD1, EIF1, DDOST, CD276, STMN1, IBTK, SYT1, NRBP1, AGAP2, FIGNL1, LGALS8, NAT16, DNAJC7, ENO2, TUBB3, CHD8, CLINT1, RPL6, RPS14, CNBP, TBC1D9B, JTB, EIF3J, POLR2C, PPIA, RPL18A, HEATR1, ATAD1, ORAI2, NDFIP1, USP13, SNX12, LRRC59, RHOA, ARVCF, PLPBP, TAB2, RAB7A, NUTF2, VPS13C, ELAVL4, NR2C1, RTF1, EPB41L5, HNRNPUL1, SIRT6, RNASEH1, TTYH3, MTX1, RPS12, PIK3AP1, TRIP13, HACL2, G3BP1, MOSPD3, RPS6KA3, IST1, ARAP1, RHOB, SYT2, ARHGEF4, PTPRN2, CCDC97, GIGYF2, KIF20A, FADS1, PKHD1L1, ELOC, RUNDC1, CDIP1, DDX5, HNRNPA0, RHEB, COPZ1, DDX1, SCCPDH, UBN2, PRIM1, ATR, HNRNPH3, RPL3, BANP, MOB2, POGZ, MFF, COX6C, ALYREF, CDC42SE2, TPM4, PITPNB, CLP1, PRKAR2B, PPP6R1, FKBP8, HNRNPH1, JAK1, VPS45, MCM4, BUB3, GPATCH11, RNASEH2A, DDX3X, AK1, SPTLC1, TCERG1, HMGCR, TGFBRAP1, BRI3BP, NUP153, KHDRBS1, HINT1, CLIC1, ZFP1, YY1, RFTN1, PSAT1, SMC3, MLLT6, NCAM1, TXNL1, HDAC9, LRCH2, DDC, SNU13, MAP6, RPS7, TBC1D2B, USP47, EIF3L, THUMPD1, SLC4A7, RET, CAND2, COG6, HSD17B11, OARD1, RPL4, PPID, MYO19, ITIH5, TBL3, ARMCX2, OSBPL8, CTDSPL2, TSR2, UBE2H, FADS2, ASCC3, SND1, MBLAC2, TP53BP1, ZNF148, PIGK, UBA5, INPP5F, KCMF1, PPP6R3, PCNP, PFN2, RFC4, MBNL1, NOB1, HDAC3, BAG5, UIMC1, KATNB1, ABHD14B, PATZ1, UBR5, FAM221A, CRMP1, RNF185, SRSF1, HDGF, CHD3, MFSD1, FDFT1, CHD7, ZMYM3, STX8, USP24, PRKCE, LYPLA2, ANKS1A, MTMR2, MAP1B, NUDT21, UBL7, MROH1, SAMHD1, RPL9, PPP1R42, PPIL1, IGF1R, SLC38A12, LRPPRC, YEATS2, RAB39B, H1-4, VRK1, ASB1, VCP, GPSM1, MRTO4, VASN, IRS2, CPT1C, PHB1, SNX27, NCAPG, NYNRIN, KAT2A, BRAT1, PRRT4, ARFGAP2, TUBB2A, HCFC1, STXBP1, FBXW8, MIF, CASP2, BIN1, AIP, TACR3, CYRIB, SETD1A, TCF4, ADAM10, PRDX1, GNG7, SLC39A3, IKBKB, SPART, AIMP1, PLCG1, FAF1, TYMS, CDK4, PRKCQ, AHSA1, ABCE1, TMEM87A, CD81, RUSC1, ADPRS, PTPRF, ABHD3, SMN1, CCT8, NUDT2, DHCR7, ALG11, GCFC2, YBX1, YES1, RPL23, PEX3, MAPK3, RPAIN, CDC73, TCAF1, HSP90AA1, FLII, SLC18A1, ANKRD46, STUB1, LDHB, ATP2A2, H2AC20, STRA6, DBN1, HECTD1, GAPVD1, FANCI, AP1M1, DNMT3A, TIMM8A, NDC1, ZC3HAV1, ACTG1, COMMD2, ATP2C1, PSD3, PFDN5, DPYSL4, ABCF3, GRWD1, CACUL1, TUT4, RFC3, ANKRD13A, NIFK, USP36, PBRM1, CEP85L, STX12, TOP1, NCAPD2, RNF13, TFRC, ITCH, BABAM2, EXOC2, MPZL1, APBB3, DYNC1H1, HNRNPR, CTNNA2, ATP6V0D1, HK1, WWP1, CYB5R3, CTDP1, SV2C, TMEM168, POLR1A, SNUPN, COX7B, TOM1L2, MMS22L, MTHFD1, INTS9, PHGDH, HDAC6, AARS1, MCMBP, BUD31, MCM2, EEF1A2, RRM1, GOSR2, GDAP1, INTS3, LSM5, PABPC4, CLNS1A, CELF3, MIB2, CDC45, MCF2L2, AMPD2, DOCK7, AFAP1, UTP6, IQGAP3, JMJD1C, CYB5R1, SLC20A1, SNAP25, SH3BGRL2, EIF3E, INTS1, ACSL4, PPP2R3B, VPS29, TRIM24, GNA11, PSMC1, ATP9A, SPINK13, EMC4, COG4, ESYT1, RPS4X, PFDN2, PFDN1, HMGA1, NGLY1, PSMC5, FKBP1A, ATOX1, UBXN7, H4C1, PEBP1, GTF3C3, WDR59, COG3, CORO7, PTOV1, ACSL1, NEB, ILF2, CCDC54, DIS3L, SMARCA4, SCFD1, HNRNPDL, UNK, LUC7L3, ERCC3, RRP12, RAB13, ZZEF1, SLC46A1, RPL30, CNOT6, ITPA, CBS, C17orf75, GEMIN6, AGPS, TRIM65, ZNF567, ACTB, ARHGAP32, ARHGEF7, CWF19L1, PTPN9, PTBP1, ABCB1, ATP7A, TK1, LIG1, SLC25A11, TBC1D10A, PPP1R9B, BCAS2, RNF114, BRCC3, SDC2, UBP1, SKP1, SLC15A4, RAC1, SRP14, LUC7L, PPM1B, AASDHPPT, RIOK1, ZMYM2, CHMP2A, ARFGEF1, SMARCD1, SRR, MAGED1, COPG2, EMD, MAGEA10, RHBDD1, HPCAL4, OXSR1, GAK, ARHGDIA, NUF2, HNRNPL, RPS27A, KDM1A, PIP5K1A, MACF1, ANP32B, ABCF2, TIMCC, SYT5, TUBB, SRSF9, ARL1, SGO1, TAB1, NAA15, ATG3, PSMB3, GRB2, SET, MTMR14, NR2F6, GMPPA, AKT1, TUBB6, NFKB2, MYEF2, FPGS, RAB39A, EZR, PGBD5, MADD, ACTN4, ARHGAP35, TTK, ZFPL1, GTF3C1, UFD1, TBPL1, SLC27A2, UNC13B, SMC1A, GSTM3, ZMYM4, PFN1, ELAVL2, SASS6, AHNAK, POMT1, RNF220, RDX, PRPF31, LIN7C, APRT, SLC39A10, VPS4A, CDK6, CNN3, HNRNPF, LGALS1, BORCS8, PAFAH1B3, MAP4K3, MTA2, GLRX3, SEH1L, STRN4, SEC23A, CAMKK2, NPDC1, PIAS4, MTMR1, ATP8A1, PCNA, ATXN10, STARD4, CUL7, DBH, IMPDH2, FARP1, BZW1, SKP2, SMARCA5, DIS3, ARRB2, TRIP11, RANBP6, IPO7, KPNB1, RBBP7, GNAI3, RAE1, NSUN2, TXNDC17, ORC5, DDA1, RCHY1, IFT140, ZNF462, CLTC, PSMD5, KAT7, SLC7A14, CDK16, RGL2, PSMD11, SYNCRIP, NUP93, RPS6KA5, STK25, HSPA4, UBXN1, PSMA7, CKB, POLR1B, UBXN4, UBR7, DCLK2, TMPO, GTPBP4, RAB14, NKIRAS1, TRIM33, DPM1, ITM2B, ABCD1, ANP32E, ESD, ARHGEF1, ELAVL3, RPL19, CRKL, TRABD, JOSD1, EXOSC3, TCP1, TBCEL, NELFE, GOLGA7, HERC2, HERC1, MTX3, ATRX, DHX37, UBE4B, PGD, UHMK1, NUP155, DDX18, GTF2E1, CUEDC2, UMPS, TECR, G6PD, UBFD1, HNRNPA3, HELZ, SSBP1, ARHGAP17, FBXW2, RPL24, PGK1, MYO6, TRIM3, CCT6A, PHKB, EHMT1, RTCA, WAPL, MAPKBP1, RAB3GAP2, PEAK1, PDIA3, SERINC1, RPS15, ARF4, SEC31A, WIPI2, XPO5, MPP3, ABCF1, PDIA4, MARK3, ASNS, UBA3, NOP9, GRAMD1A, ABHD2, KLHL22, INTS7, DYNLL1, RAB10, SSU72, CMPK1, BCAP31, CCDC71L, ZSWIM8, TBC1D19, IWS1, TIMM10, QRICH1, RB1, LRRC47, PLCXD3, ZNF280C, ZC3HC1, NACA, GNAS, GAPDH, LIMK1, STK38L, GMNN, WDR37, EIF2A, PSMB2, N4BP1, ARMCX3, NUP205, MTA3, PSMB4, ZFYVE16, RIPK1, RAB3GAP1, U2AF1, POLD2, RCC1, PLCH1, RNH1, SOX13, RICTOR, RPL10A, TPR, AKAP17A, XRCC1, SNAP29, TOMM40, ATG10, PMVK, DHPS, SCARF2, SCRN1, BIRC6, USP11, ZNF512, MEX3A, CDH2, CISD2, ARHGEF40, PDGFRB, RPL29, NAV1, STMN3, KIDINS220, BRAP, SLU7, SNX4, CCDC14, DDX21, BAZ1A, RABGGTB, TOMM22, UBE3A, HIP1R, AACS, ATPAF1, GALK1, GOLPH3L, PAK4, PSMD9, PCMTD2, YWHAZ, LAS1L, RNF216, CPD, LRCH4, UBE2Z, ZNF451, NOL6, COPG1, DDB1, DCAF11, SACS, XPC, GNPDA1, DDX50, TMX3, POLR2B, GBE1, COPS8, HSPA8, RPL7A, EXOC6, ANXA2, CBX1, ZNF598, FEM1A, CCT4, AK9, XAB2, CHGA, SRSF5, AGAP3, RDH11, SPTBN1, USP3, CDK5, LMBRD2, SKIC3, SNX3, UNC119B, RPS27, NTMT1, EXOSC8, POLR2L, TMED8, DMWD, TDRKH, AKAP1, PES1, CTR9, H2AC18, TOP2B, PDS5A, LMCD1, LAMTOR1, EIF3M, RNF126, SLC18A3, ACBD5, GLYR1, APPL1, SNRPD3, ZNF326, BLOC1S1, ATP6V1E1, RNMT, LYN, SNF8, ANKIB1, NUCLEOLIN, TBC1D16, LMTK1, TRAF6, RPA2, SACM1L, USP25, ARMC9, ZC3H14, MAP3K1, ATP6V1A, S100A11, THTPA, ARID3B, BROX, GOLGA4, TOM1, GCLM, EIF4A3, RBCK1, AGPAT5, IRF2BP1, MIX23, FSD1, NME7, MAP2K2, RAB3C, SLC18A2, RAD17, OSBPL1A, AAK1, SNAP47, RANBP2, PSMC4, PDCD6IP, PITPNM1, SARAF, EIF5, PSMD8, CNP, CHAMP1, MTUS1, PRKCI, NCAPG2, RBMX, SF3B3, DCK, SH3GLB2, H1-2, HPS5, SARM1, GAL, UCHL3, BABAM1, VPS28, CASKIN2, RPA3, G3BP2, ANKRD17, DUT, INPP5B, PCBP1, ARIH2, MLLT11, SNRPG, PCNX3, PDLIM7, LMNA, TARDBP, PFKL, TRIO, SEPTIN6, SRSF3, AKAP10, NASP, HM13, AP2A1, LRCH3, SIK2, RAB28, PPFIBP1, RPRD2, HGH1, ARL6IP1, FAM241A, AFG2A, MSRA, NEURL4, SUMO1, FANCA, LRRC58, TSPYL5, VAT1, DCP1B, DNAJC2, RABGEF1, TRADD, ATP1B1, ARCN1, YARS1, IMPDH1, DTX2, EIF4A1, RRM2, RUFY2, MORC1, WDR74, ZNF713, MTA1, ACTL6B, TTI2, PPP4C, VAMP7, PAF1, PSMC6, HSPA2, TASOR, SCG3, ANKRD28, CYB561, NUDCD3, TRMT5, TP53BP2, PLEKHH3, PLD3, IFT56, H2BC5, MDH2, KIF4A, RHOT1, ARL6IP5, DENND6A, EIF2S1, CBR1, UBR3, EPS15L1, MAP2K7, ANKRD52, UBA1, NAPA, DPH2, CACFD1, NAP1L1, TIFA, ERGIC1, RAP1GDS1, CPT1A, FNDC3A, LYSMD4, CYTH1, CAND1, ARHGAP1, CCAR2, GTF2I, KLHDC4, NBAS, UBAP2L, ADAM22, PPIL3, SRC, S100A6, CUL1, MORC2, VARS1, PRC1, DDX42, RP2, ITGB4, ARG1, H1-10, TBC1D13, SRM, ENO1, GGA2, TTC28, KIF22, RACK1, SERPINF1, SORCS1, RASA4B, ZNF827, CISD1, RPL21, SMARCC1, PAM, MCF2L, MAD2L2, PGRMC2, MARCKSL1, ELAVL1, APPL2, SLC7A5, PSMD7, HPS6, POLR2A, SRI, ZNF618, RIPK2, SRP9, VCPIP1, CARHSP1, COPB1, TOLLIP, SPEF2, NPLOC4, COA4, MYC, ITGB1, GGPS1, DIP2B, RECQL, MLLT10, GMPS, DNAJC8, ITM2C, GSN, NAPEPLD, RANBP1, TTC27, RAPGEFL1, CDC42SE1, EIF4A2, MAP3K3, TMEM106B, SLC6A8, MYD88, VTI1B, WDR3, CAMKV, UXS1, UNC13D, RNF5, HMGB2, CEP170, TES, TDP2, AIDA, SEC22B, PREB, MINDY2, ATAT1, SPECC1, ZCCHC3, DCAF1, DUSP12, EIF2B2, RUFY3, COMT, EIF3D, TOMM70, KIF21A, PRDM4, TRAPPC4, PGAM5, ELP2, DZIP3, MTRF1, COPS5, PKN2, ANGEL2, SUPT16H, ARHGEF25, TUBGCP3, NAA50, CHRNA3, RNGTT, SFN, SMC2, RBX1, CBX3, HAUS3, RFC2, LUC7L2, MYO9B, ZNF350, CPSF3, USP5, KDM3B, TMEM222, PTPN23, RBM39, SIPA1, NPM1, USO1, HIP1, UBE2O, HTT, ARIH1, EXOSC10, MGA, WDR55, KIF5C, SIPA1L1, IGHMBP2, PRAM1, YWHAH, RAD21, SLC19A1, RASSF7, BPHL, UBE2K, DLG5, ZNF107, EIF4G3, CTXN1, ALK, LPIN1, DBNL, PPP6C, ZNRD2, CWC22, RPS3A, RPN1, NIP7, PCBP4, RTN3, SLC27A3, AZIN1, DTYMK, COPA, FGD4, PSMB6, GNB1L, MFN1, BDH2, HMBOX1, MAK16, SLC4A1AP, LZTFL1, GTF3C5, PSMD4, PSMD6, VAV2, AGFG1, ACP5, INSRR, YWHAG, MED18, PSMA5, RPS23, ANTXR1, SAAL1, PRR12, EIF4G1, DPYSL2, PPCS, BCAR1, RSPH6A, RAP1GAP, SEC24D, IDH1, MPDZ, CLCN6, RING1, SQLE, HNRNPAB, PPIH, WDR41, INF2, PDCD11, BAG1, NDUFA8, GTF2IRD2B, LRRC57, PUS1, TRAPPC5, MCM7, WDR82, SPC25, RPL10, EPRS1, BIRC2, NAPB, DTX3, ATP6V0A2, ARFGAP1, ACVR1, NUP88, CHD1L, HGS, ZFYVE1, RAD50, ABL2, MAP4K2, DDI2, PSMA1, PAICS, PTPN1, JPH4, ZFTRAF1, CEP97, PRKAG1, APLP2, NUP133, WDR1, ATIC, NCBP3, TCHH, GTF3C4, PRPF4, AHCTF1, CDC23, ANKRD27, CDC34, GOPC, TMEM59, SUB1, CNOT8, DUSP3, HNRNPA1, ARPC3, FLOT1, RUFY1, ARMC6, CHMP7, WDR70, RBM14, SLC38A9, CFAP44, HSPA6, GNB2, NECTIN1, CEP44, RBM4, SF3A1, QTRT1, PRP4K, CTNND1, PLEKHG4, NSDHL, LSM14B, FUNDC2, PIK3C2A, ADI1, MSMO1, GDAP2, KALRN, RIF1, CYP51A1, PARK7, TDG, BANF1, EPN2, UCP1, MEX3D, PHF20L1, BET1, PKM, PRMT1, PLEKHA8, TPT1, ALDOC, DYNLRB1, MYO1C, WDR47, RPS2, CXCR4, EEF2
Column: LSA-2020-00768_TableS1.xlsx-Ubiquitome-Unnamed_1

Genes (551): INSR, PCNX3, RMDN3, PABPC1, SLC8A3, VAPA, RBCK1, YWHAE, PFN1, VTI1B, MFN2, TOMM70, SLC7A2, RHOB, CXCR4, ATP9A, MSL2, HGS, CHD1L, RPL19, MFSD1, IGF2BP3, DCAKD, CPT1A, MUC16, SORCS1, SLC25A11, KRAS, PTK7, SYT1, PI4K2A, SLC7A5, RAB8A, PRDX3, RPL9, LYN, CASD1, RTL1, STXBP1, NRCAM, MYO19, RALA, COX6C, RPS3, SLC35D3, MTX3, RPL30, ALDOA, USP5, PLXNA3, FAF2, NCAM1, TIMM13, FIS1, TM7SF3, MFN1, JAK1, TTYH3, ROBO2, AGPAT5, GDAP1, AP2A2, UCHL1, AHNAK, MACO1, MIOS, ABHD16A, TMEM100, STARD3NL, CTSB, STRA6, CACNB3, PIK3C2A, MTARC2, ITM2C, TCAF1, SERINC1, GHITM, SFRP5, DIP2B, SIDT2, S100A6, SLC4A7, CYB5R3, ELAVL4, GNB2, SCAMP1, PA2G4, SLC46A1, DAG1, ATXN10, HTRA2, TOM1L1, GNA13, MAOA, PRKACA, SEPTIN9, GK, TRABD, ERCC2, NEDD4L, HSDL1, RNF5, CLTC, YBX1, GPR155, STK11IP, SLC6A2, HM13, SLC16A1, UNC5C, SLC23A2, GNG12, TNKS, NF1, TOMM22, PHB1, FADS2, LRRC57, ARMC10, MDH2, CS, LSS, TMEM179, FXYD6, BRAP, RMDN2, GAP43, SLC38A12, ARVCF, PHB2, GNAS, RPS20, AIFM1, ABCC1, FLOT2, PLEKHM3, HSPD1, SCCPDH, SARM1, TULP3, PGRMC1, HSPA8, ABCB6, XKR7, COX4I1, PCNA, BMPR1B, BMERB1, SYT11, SRSF3, SLC6A11, BLOC1S1, PODXL2, DBH, PRKAR1A, ATP5F1A, SLC3A2, RINT1, RAB7A, VANGL2, MTLN, PTGES2, RNF13, STX1A, ATP6V0A2, MTCH1, SLC29A1, CPD, FHIP1A, RHOA, DYNLT2B, FAIM2, ATAD1, SLC25A24, NDUFB6, FAM163A, SLC44A1, TMEM217, TIMM9, NECTIN1, MBLAC2, ATP11A, RNF185, NDUFB10, MTARC1, RNF167, FAM171A2, KCNJ8, CDC50A, CHCHD3, TOMM5, RAB39A, ARL8B, MYO1B, STEAP3, MACROH2A1, ZPR1, CFL1, SEPTIN6, ACSL4, BSG, ADRM1, GOSR2, BASP1, GRSF1, MYO6, AKAP1, CERK, ANTXR2, YWHAB, RHOT1, EMD, PLXNB2, YWHAZ, PTTG1IP, CLN3, SLC2A6, ADD2, RHOT2, FLVCR1, ADAM9, PIP5K1A, VAMP4, GNAI3, ABCA3, TXNIP, CCDC50, ORAI2, SPDYE5, EPB41L5, ATP1B1, TMEM51, PLPP3, CHIC2, VCP, DLK1, NDFIP1, GNG5, LMBRD1, SLC26A11, ATP2B4, SLC6A8, CYP51A1, EPS15L1, MRPL20, SLC19A1, RAB1A, LMNB1, PTRH2, GOLGA7, RPS12, TOMM40, HNRNPK, SMIM14, TUBB4B, PCNP, ENO1, TGFBR1, COPS7B, PLCXD1, ERH, GNA11, PKM, MIA3, THSD7A, TMEM59, DLG3, CYB5R1, RP2, PLCB4, MARCKSL1, CTNNB1, VDAC1, CLCN4, MTX2, PRXL2A, CADM1, ANKRD46, L1CAM, GPM6B, STMN3, CNNM3, ABCC10, TMEM237, ADCY3, SGTA, NT5C3A, TDRKH, CLCN6, CLIP3, TUBB, NFXL1, YWHAG, CXADR, HK1, NDUFA8, CSDE1, SLC12A4, SNAP25, SGO1, BNIP3, STX4, TIMM8A, AP2M1, NF2, RIIAD1, NES, CDK5RAP3, ALCAM, FAM234A, FLOT1, TMUB1, TOM1L2, ELMOD2, SPART, H2AC20, TKT, GABARAP, ABCD3, ATP13A2, MGRN1, KIF5B, PIP5K1C, ITM2B, NDFIP2, NSG1, RPS2, MIB1, KCTD10, SMYD4, ODF2, ATXN3, GNAO1, SHARPIN, CRCP, INTS14, VDAC2, EIF3A, GAPDH, FUNDC2, CDH2, NRAS, EFNB3, CYB5B, TMEM106B, CD276, FKBP8, SLC1A5, MTCH2, APP, ARMCX3, CLCN7, ATP6V1E1, SLC7A14, ABCB1, DCHS1, HSPB1, SYNCRIP, BORCS5, TMEM127, CHRM3, HLA-A, CMIP, MXRA8, DDIT4, ACSL1, MUL1, ATP2C1, RFTN1, WWP1, APBB3, MTX1, CCT8, SLC6A6, SLC39A6, SKP1, TMEM192, CYRIB, VDAC3, PRRT4, TBC1D24, VPS45, EPB41, SLC1A4, XPR1, RPS7, TOLLIP, PHAF1, ATP8A1, CEND1, COX6B1, MAVS, SLC35G2, ABHD17A, PLPPR4, OCIAD1, SLC2A1, JOSD1, GNAQ, SLC8A2, H1-2, MARK2, PLEKHB2, VAMP7, OSTM1, SLMAP, RAD23B, TMEM230, CUL5, CCDC180, LMBRD2, JAM3, H2BC5, APBB1, ADAM10, SLC20A1, DNAJC11, NPDC1, RPS27A, MPZL1, CNNM4, SLC18A3, HFM1, VASN, SLC25A13, TMEM119, SLC38A9, SLC43A2, MAGED1, ATP6V0D1, GNG2, TIMM10, UBXN1, CYB561, PAM, RDX, GNG4, SLC24A2, CD47, SLC9B2, EZR, GNB1, LGALS8, H1-4, RPN1, RAB24, PCLAF, GNG8, MRPL27, SARAF, SCAMP4, RAD17, RAB39B, SLC38A7, IGF2R, CNP, SCAMP3, SLC18A1, EML3, EXD2, RAB35, TCP1, TIMCC, ATP1A1, SLC12A7, TAX1BP1, MIEF2, KCNH2, ATP13A1, JAG2, H1-5, KCNH1, CACNG4, IMMT, STMN2, CDIP1, SV2C, DNAJA1, RPS25, CHRNA3, ATP5MJ, FANCD2, CENPF, OPA1, SLCO4A1, IGSF3, SDC2, MYH9, CASK, HMGA1, EFNB1, ARL10, FADS1, AMOTL1, ADCYAP1R1, SLC10A4, ATP1A3, ELAVL3, MCL1, FZD1, SLC38A2, SLC39A14, PYHIN1, TOMM20, STX12, SYT5, CCDC47, H2AC21, VTI1A, CTNND1, GDPD1, UBE2N, CD46, APOO, DISP2, BTN2A1, SLC7A1, SEPTIN7, ATP6V0A1, EPN1, TIMM8B, HIP1, KIDINS220, TUBB2B, GNG7, SUMO2, HSD17B7, BIRC6, RPS9, PGAM5, CYB5A, ITGB1, HMGB2, PTAFR, TTC22, LAMTOR1, ARL8A, SFT2D2, SLC25A22, POMK, C5orf15, MACROH2A2, EMC7, CACNB1, CISD1, SLC12A2, IMPG2, RAB11FIP5, BMPR2, ATP5ME
Column: LSA-2020-00768_TableS2.xlsx-Ubiquitome-Unnamed_1

Paper: PMC7362391
